Paper: PMC4047784
Source: Rummagene, which extracts columns of genes from supplementary tables. Genes are given as human symbols even where the study used another organism, and not in the table's order.

Column: 1479-5876-12-153-S1.txt--upregulated
Caption: 2 diabetes were obtained from the ArrayExpress database (http://www.ebi.ac.uk/arrayexpress/). As a result, we got **1**  Additional file 1The lists of upregulated genes and downregulated genes in type 2 diabetes  Click here for file
Genes (218): ABCC11 ACTN2 ADD1 ADH4 ADRA2C AGO4 AIG1 AKAP13 ALPK3 AP1G1 AP3D1 ARPP21 ASPHD2 ATG13 ATM ATP5F1E BACH1 BATF2 BRD1 BRK1 C18orf54 CARHSP1 CASP2 CDC27 CDC5L CDS1 CDV3 CFAP157 CHRNA1 CISD2 CMTM7 CMYA5 CNOT1 CORIN CRHR2 CTLA4 CUL5 CYP2C9 CYP4A22 DCAF1 DHRS9 DHX15 DMD DNAH3 DNAH6 DNAI1 DNMT3A DST DTWD1 DYNC1H1 EFNB3 EIF3A ELAVL1 ELOVL6 EPB41L2 EXOC6B FABP3 FBXL18 FBXO40 FEM1A FOXK1 FOXO3 FYCO1 GAB4 GABARAPL1 GALNT8 GDI2 GEMIN2 GLIS1 GLUD1 GOLGA3 GOLGA4 GPR35 GSPT1 HECTD1 HES1 HFE HIVEP2 HK2 HNRNPF HNRNPH1 HNRNPR HNRNPU HSPA9 IARS1 IKZF3 INKA2 ITPR2 KANSL3 KCNA7 KDM1A KIAA1217 KIF13A KIF1C KLF10 KLF15 LARP1 LARP4B LRATD2 LRR1 M6PR MACF1 MCOLN3 MEF2C MEGF8 MSI2 MTUS1 MYL4 MYOM1 MZT2B NCOR1 NDST1 NEB NEK9 NETO1 NEXN NFE2L1 NFRKB NNT NOS1 NRG2 NUAK2 NUMB NXPE1 OBSCN OGA OTUD7B PBRM1 PCBP2 PDE7A PEX5 PHEX PHKA1 PIP4K2B PITRM1 PNO1 POLG POU6F1 PPARD PPP1CB PPP1R3C PRICKLE1 PRKCQ PTPN11 PTPRB PUM1 RAB5A RABEP1 RALGAPB RANBP3 RGPD5 RGS5 RNF7 RPS26 RTF1 RXRA RYBP SACK1A SAFB SAMD4A SATB1 SAXO1 SEC63 SERINC3 SETBP1 SETD2 SGSM2 SLC35E1 SLC47A2 SMDT1 SNW1 SNX8 SPART SPN SPRING1 SPTLC1 SRSF4 SSTR1 SSX2IP ST3GAL3 STK36 STOML1 SVIL SVIP SYNM TACC2 TBC1D8 TDO2 THRAP3 TJP1 TMED2 TNPO3 TRIM4 TSEN15 TTN TUG1 UBAP2 UBE2H UBE2Q1 UBR5 UEVLD USP25 USP7 WNK1 WRAP53 ZBTB12 ZBTB37 ZC3H4 ZFP91 ZFR ZHX3 ZNF236 ZNF337 ZNF33A ZNF528 ZNF680 ZRANB1 ZSCAN18
